Gene lists read by software from the paper's tables and supplementary files (Rummagene). Names were converted to human gene symbols, whatever the organism studied; row order is not kept.

Genes (1874): AAMDC, ABCA1, ABCB4, ABCB6, ABCD1, ABL1, ABL2, ACE2, ACKR3, ACOX1, ACSL3, ACSL4, ACSL5, ACTB, ACVR1C, ACVRL1, ADA, ADAM10, ADAM12, ADAM17, ADAM19, ADAMTS1, ADAMTS12, ADAMTS18, ADAMTS5, ADCYAP1, ADGRE2, ADGRF5, ADIPOQ, ADM, ADORA2A, ADORA2B, ADRA1A, ADRA1B, ADRA1D, ADRA2B, ADRB3, AEBP1, AGER, AGO2, AGRN, AGT, AGTR1, AGTRAP, AHCY, AHR, AHSG, AIP, AIRE, AKAP1, AKAP12, AKIP1, AKR1B1, AKT1, AKT3, ALB, ALCAM, ALDH1A2, ALDH2, ALKBH5, ALOX12, ALOX15, AMBP, AMBRA1, AMD1, AMELX, AMER1, ANGPT1, ANGPT2, ANGPTL2, ANGPTL3, ANK3, ANKH, ANKS6, ANPEP, ANTXR2, ANXA1, ANXA2, ANXA7, AP2A1, APBA1, APBA3, APBB1, APC, APEX1, APH1A, APLN, APLNR, APOA1, APOC1, APOE, APOL1, APP, AQP4, AQP5, AR, AREG, ARF1, ARHGAP31, ARHGAP4, ARHGDIA, ARID1A, ARID2, ARID3A, ARL4D, ARNT, ARNT2, ARRB2, ASF1A, ASNS, ASPH, ASXL1, ASXL2, ATAD2, ATF3, ATF4, ATG5, ATG7, ATIC, ATM, ATN1, ATP2B2, ATP6AP2, ATP7B, ATP8A2, ATXN1, ATXN3, AURKA, AXIN1, AZGP1, B4GALNT1, B9D1, BAALC, BAG1, BAHCC1, BAP1, BARD1, BATF, BCAP31, BCKDHA, BCL2, BCL2L1, BCL6, BCL6B, BCO2, BCOR, BDKRB2, BDNF, BGN, BHLHA15, BHLHE40, BIN1, BIRC5, BIRC6, BLACAT1, BLNK, BMAL1, BMI1, BMP1, BMP10, BMP2, BMP4, BMP6, BMP7, BMPER, BMPR2, BMX, BNIP3L, BOK, BPIFB1, BPNT2, BRAF, BRAP, BRCA1, BRCA2, BRD2, BRD4, BRD7, BRMS1, BSCL2, BSG, BTG2, BTK, C1QTNF1, C3, C5, C5AR1, C7, C9, C9orf72, CACNA1C, CALCA, CALR, CAPN3, CARM1, CASP1, CASR, CAT, CAV1, CBFB, CBL, CBR1, CBX3, CBX5, CBX7, CCDC12, CCDC80, CCL11, CCL2, CCL20, CCN1, CCN2, CCN3, CCN4, CCN5, CCN6, CCNA1, CCNA2, CCND1, CCND3, CCNE1, CCNK, CCR1, CCR2, CD14, CD163, CD209, CD24, CD247, CD36, CD38, CD3E, CD40, CD40LG, CD44, CD9, CDC25B, CDC6, CDC73, CDCP1, CDH1, CDH2, CDH3, CDH4, CDK1, CDK19, CDK2, CDK2AP1, CDK4, CDK5R1, CDK6, CDK8, CDKN1A, CDKN1B, CDKN2A, CDON, CDX2, CEACAM1, CEBPA, CEBPB, CEBPE, CEL, CELF2, CENPF, CENPN, CFB, CFTR, CGA, CHADL, CHCHD10, CHCHD2, CHD4, CHD7, CHEK1, CHEK2, CHFR, CHI3L1, CHIT1, CHRD, CHUK, CIB1, CIITA, CIP2A, CIRBP, CISH, CITED2, CKAP2L, CKS1B, CKS2, CLASP2, CLCA2, CLCN5, CLDN1, CLDN4, CLDN6, CLDN7, CLEC11A, CLEC4A, CLEC4E, CLEC4G, CLIC4, CLK3, CLOCK, CLTC, CLU, CNBP, CNR1, CNR2, CNTF, COL18A1, COL4A3, COL5A1, COL6A3, COL9A1, COLQ, COP1, COPS5, CORO6, CPEB1, CPXM1, CR1L, CRBN, CREB1, CREBBP, CRP, CSDE1, CSF1, CSF1R, CSF2, CSF3, CSF3R, CSHL1, CSNK1E, CSNK2A1, CST5, CTBP1, CTCF, CTDSP1, CTLA4, CTNNB1, CTNND1, CTR9, CTSB, CTSG, CTSS, CUL1, CUL7, CUX1, CX3CL1, CX3CR1, CXCL12, CXCL2, CXCL3, CXCL5, CXCL8, CXCR1, CXCR2, CXCR4, CYB5R4, CYBA, CYBB, CYGB, CYP1A1, CYP1A2, CYP1B1, CYP2E1, CYP4F2, CYP7A1, DAB2IP, DACT3, DCLK1, DCN, DDB1, DDB2, DDIT3, DDR1, DDX17, DDX19B, DDX20, DDX5, DEF6, DEPTOR, DES, DGCR8, DHH, DICER1, DIO3, DKC1, DKK1, DKK4, DLC1, DLGAP1, DLK2, DLL1, DLL3, DLL4, DLX1, DLX4, DLX5, DLX6, DMBT1, DMD, DMP1, DMRT1, DNAJB6, DNM1, DNM2, DNMT1, DNMT3A, DNMT3B, DOT1L, DPP4, DRC2, DRD2, DSCAM, DSCAML1, DSP, DSPP, DUOXA1, DUSP1, DUSP10, DVL1, DYNC2LI1, DYRK1A, DYSF, E2F1, E2F2, E2F3, E2F4, E2F5, E2F6, E2F7, E2F8, EBF1, ECM1, EDA, EDAR, EDN1, EDN3, EDNRA, EED, EEF1A1, EEF1D, EEF2K, EFEMP1, EFNA5, EGF, EGFL7, EGFR, EGLN1, EGLN3, EGR1, EGR2, EGR3, EHD2, EHF, EHMT1, EIF2AK4, EIF2B5, EIF3E, EIF3I, EIF4E, EIF4G1, EIF4G2, EIF6, ELAVL1, ELF4, ELK1, ELOVL3, ELOVL5, ELP1, EMP2, ENG, ENO1, ENTPD2, EOGT, EOMES, EP300, EP400, EPAS1, EPCAM, EPHB1, EPHB4, EPHX2, EPO, ERBB2, ERBB3, ERBB4, ERF, ERFE, ERG, ERN1, ERO1A, ERP29, ERVW-1, ESR1, ESR2, ESRP1, ESRRA, ETS1, ETS2, ETV1, ETV2, ETV4, ETV5, EWSR1, EXOC3L1, EXT1, EZH2, EZR, F10, F13B, F2, F2R, F2RL1, F3, F7, FA2H, FAAH, FABP3, FABP4, FADD, FAF1, FAIM, FAM3B, FANCC, FAS, FASN, FAT1, FBLN2, FBLN5, FBP1, FBXL20, FBXO32, FBXW7, FCGR2A, FERMT2, FERMT3, FES, FEV, FFAR3, FGF1, FGF10, FGF18, FGF2, FGF21, FGF3, FGF4, FGF7, FGF8, FGF9, FGFR1, FGFR2, FGFR3, FGFR4, FHL2, FKBP10, FKBP5, FLCN, FLT1, FLT3, FLT3LG, FMR1, FN1, FOLR1, FOS, FOSB, FOSL1, FOSL2, FOXA1, FOXA2, FOXA3, FOXC2, FOXD1, FOXF1, FOXF2, FOXL2, FOXM1, FOXO1, FOXO3, FOXO4, FOXP3, FOXP4, FOXQ1, FSHR, FSTL1, FTO, FUBP1, FURIN, FUS, FUT8, FZD4, FZD5, FZD8, FZD9, G0S2, GAB2, GABPB1, GAS2L3, GAST, GATA1, GATA2, GATA3, GATA4, GATA6, GATAD2B, GBP1, GBP2, GBX2, GCG, GDF11, GDF15, GDF2, GDF9, GDNF, GFAP, GFI1, GFPT2, GIP, GJA1, GLB1, GLI1, GLI2, GLI3, GLIPR2, GLIS1, GLRX, GMNN, GNA13, GNA14, GNA15, GNAQ, GNAS, GNB1, GNL1, GNL2, GNL3, GON4L, GPC1, GPD1, GPER1, GPI, GPNMB, GPR174, GPRC5A, GPS2, GRHL2, GRIN1, GRIN3A, GRN, GRP, GSE1, GSK3B, GSN, GSR, GSTM5, GSTO1, GTF2H4, H1-2, H1-3, H1-6, H2AX, H2AZ1, H2BC17, H2BC3, H3C14, HAND1, HAND2, HAS2, HAVCR1, HBB, HCAR2, HDAC1, HDAC2, HDAC3, HDAC4, HDAC5, HDAC6, HDAC7, HDAC8, HDAC9, HECTD2, HELLS, HEMK2, HES1, HEXIM1, HEY1, HEY2, HFE, HGF, HHEX, HIC1, HIF1A, HIF3A, HINT1, HIPK1, HIRA, HJURP, HLTF, HLX, HMG20A, HMGA1, HMGA2, HMGB2, HMMR, HMOX1, HNF1A, HNF1B, HNF4A, HNRNPA2B1, HNRNPAB, HNRNPK, HNRNPU, HOXA10, HOXA11, HOXA13, HOXA2, HOXA3, HOXA4, HOXA5, HOXA7, HOXA9, HOXB4, HOXB5, HOXB9, HOXC6, HOXC8, HOXC9, HOXD10, HOXD12, HOXD13, HOXD3, HOXD8, HOXD9, HPSE, HR, HRAS, HRG, HSD17B4, HSF1, HSP90AA1, HSPA9, HSPB1, HSPB8, HSPD1, HTATIP2, HTR1A, HTT, HUWE1, HYAL1, ICAM1, ICMT, ID1, ID2, ID3, ID4, IDH1, IDH2, IDO1, IFI16, IFITM1, IFITM3, IFNA2, IFNA4, IFNAR1, IFNB1, IFNG, IFNGR1, IFRD1, IFT88, IGBP1, IGF1, IGF1R, IGF2, IGF2BP1, IGF2BP3, IGF2R, IGFBP2, IGFBP5, IGSF11, IHH, IKBKB, IKBKE, IKBKG, IKZF1, IKZF2, IKZF3, IL10, IL10RA, IL11RA, IL13, IL13RA2, IL15, IL17A, IL18, IL1A, IL1B, IL1R1, IL1RN, IL2, IL24, IL25, IL27, IL3, IL32, IL33, IL36G, IL4, IL4R, IL5, IL6, IL7, IL7R, IL9R, ILF3, ILK, ILKAP, IMMT, ING1, ING2, INHA, INHBA, INHBB, INS, INSIG1, INSR, IPMK, IREB2, IRF3, IRF4, IRF5, IRF6, IRS1, IRX5, ISG15, ISLR, ITGA1, ITGA11, ITGA3, ITGA4, ITGA6, ITGA9, ITGAL, ITGAV, ITGB1, ITGB2, ITGB3, ITGB4, ITGB5, ITGB6, ITK, JAG1, JAG2, JAK1, JAK2, JARID2, JMJD1C, JMY, JUN, JUNB, JUND, JUP, KAT2A, KAT2B, KAT5, KAT6A, KCNE3, KCNJ10, KCNJ2, KCNK2, KDM1A, KDM2B, KDM3A, KDM3B, KDM4B, KDM5B, KDM8, KDR, KIRREL1, KIT, KITLG, KL, KLF1, KLF10, KLF11, KLF15, KLF16, KLF17, KLF2, KLF3, KLF4, KLF5, KLF6, KLK4, KLK6, KMT2A, KMT2D, KMT2E, KRAS, KRIT1, KRT5, KSR1, LACTB, LAMA2, LAMA4, LAMA5, LAMB1, LAMC1, LAMC2, LAPTM4B, LARP1, LAS1L, LASP1, LATS1, LATS2, LCK, LCN2, LDB1, LDLR, LEF1, LEP, LGALS1, LGALS3, LHX1, LIF, LILRB1, LIMS1, LIN28A, LIN28B, LIN9, LIPE, LLGL2, LMCD1, LMNA, LMNB1, LMO2, LNX2, LOXL2, LOXL3, LRAT, LRP1, LRP4, LRP5, LRP6, LRPAP1, LSM1, LTB4R, LTBP1, LTBP4, LTBR, LY6K, LYL1, LYPD6, MACROH2A1, MAD2L1, MAD2L2, MADD, MAFA, MAFB, MAGEA11, MAML1, MAP2K1, MAP2K2, MAP2K3, MAP2K7, MAP3K1, MAP3K12, MAP3K14, MAP3K4, MAP3K5, MAP3K7, MAP3K8, MAPK1, MAPK14, MAPK3, MAPK7, MAPK8, MAPK9, MAPKAPK2, MAPT, MASTL, MAX, MBD1, MBD2, MBD3, MBTD1, MCAM, MCPH1, MDK, MDM2, MDM4, MECOM, MECP2, MED1, MED12, MED13L, MEF2A, MEF2C, MEF2D, MEIS2, MELK, MEN1, MEOX2, MESP1, MEST, MET, METTL1, METTL3, MEX3A, MFAP2, MFAP5, MFN1, MGA, MGAT3, MGAT5, MIA, MIB1, MIEF2, MIF, MITF, MKI67, MKNK1, MLLT3, MLX, MLXIPL, MMP1, MMP11, MMP14, MMP2, MMP9, MNT, MOG, MRTFA, MRTFB, MS4A1, MSI2, MSTN, MSX1, MSX2, MTA1, MTBP, MTDH, MTO1, MTOR, MTTP, MTUS1, MUC1, MUC3A, MUC4, MXD1, MYB, MYBL2, MYC, MYCBP, MYCL, MYCN, MYD88, MYF6, MYH9, MYLIP, MYO1B, MYO6, MYOC, MYOCD, MYOD1, NAB2, NAE1, NAGLU, NAMPT, NANOG, NAP1L1, NBEAL2, NCAPD3, NCF1, NCOA1, NCOA2, NCOA3, NCOA4, NCOA5, NCOR2, NCSTN, NDRG1, NDRG2, NDUFA13, NEDD4, NEDD9, NEK10, NEK2, NELFA, NELFB, NELFCD, NELFE, NET1, NEU3, NEURL1, NEUROG1, NEUROG2, NF1, NFAT5, NFATC1, NFATC2, NFATC3, NFE2L2, NFIB, NFIX, NFKB1, NFKB2, NFKBIA, NFKBIB, NFYA, NFYB, NGEF, NGF, NGFR, NIBAN2, NINJ1, NKX2-1, NKX2-3, NKX2-5, NKX3-1, NKX3-2, NKX6-1, NLGN1, NLRP3, NME1, NME3, NMU, NOD2, NOG, NOS2, NOS3, NOSTRIN, NOTCH1, NOTCH2, NOTCH3, NOTCH4, NOX1, NOX4, NOX5, NPC1, NPFF, NPHS1, NPM1, NPPA, NPPB, NPR1, NPSR1, NQO1, NR1H2, NR1H3, NR1H4, NR1I2, NR1I3, NR2E1, NR2F1, NR2F2, NR3C1, NR3C2, NR4A1, NR4A3, NRAS, NREP, NRF1, NRG1, NRIP1, NRXN1, NSD2, NSRP1, NSUN6, NT5E, NTN4, NTRK1, NTRK2, NUMB, NUPR1, OCLN, OGA, OGG1, OGT, OLR1, OMA1, ONECUT1, ONECUT2, OR51E2, OSM, OSMR, OTUB1, OTX2, OVOL2, P2RX4, P2RY13, P2RY2, PACS1, PADI2, PAK1, PAK2, PAK4, PALMD, PALS1, PARK7, PARP1, PARPBP, PAX3, PAX5, PAX6, PAX7, PAX8, PBLD, PBRM1, PCBP1, PCDH11Y, PCGF2, PCLAF, PCM1, PCYT1A, PCYT2, PDCD10, PDCD4, PDE4A, PDGFB, PDGFC, PDGFRA, PDK1, PDLIM1, PDLIM2, PDX1, PECAM1, PELP1, PEX5, PFKFB3, PGAM2, PGF, PGR, PHF12, PHF21A, PHF8, PIAS2, PIK3CA, PIK3CB, PIK3CG, PIK3R1, PILRA, PIM1, PIM2, PIN1, PIP5K1A, PITX2, PKD1, PKNOX1, PKNOX2, PKP2, PLA2G2F, PLA2G4A, PLA2G5, PLA2G6, PLAG1, PLAT, PLAU, PLAUR, PLCB1, PLCD1, PLCG1, PLCG2, PLG, PLK1, PLP1, PLP2, PLPP3, PLSCR1, PML, PNN, PNO1, PNPLA2, POLG, POLR2A, POLR2M, POR, POSTN, POU2AF1, POU2F1, POU2F2, POU5F1, PPARA, PPARD, PPARG, PPARGC1A, PPARGC1B, PPID, PPIF, PPM1A, PPP1CA, PPP1R13L, PPP1R14B, PPP2CA, PPP3CA, PPP3R1, PPP5C, PRAG1, PRDM1, PRDM5, PRDX2, PRDX5, PRELP, PRKAA1, PRKAA2, PRKAG3, PRKCA, PRKCB, PRKCD, PRKCE, PRKCZ, PRKN, PRL, PRMT1, PRMT5, PRNP, PROC, PROCR, PROKR1, PROP1, PROX1, PRR11, PRRX1, PSEN1, PSEN2, PSMB11, PSMB8, PSMC3, PSMD10, PSME3, PTAFR, PTBP3, PTCH1, PTCH2, PTEN, PTGER2, PTGER4, PTGES, PTGES3, PTGIS, PTGS1, PTGS2, PTH, PTH1R, PTHLH, PTK2, PTN, PTP4A1, PTP4A3, PTPN1, PTPN11, PTPN3, PTPN6, PTPRB, PTTG1, PTX3, PURA, PURB, PXDN, QKI, RAB11FIP1, RAB27A, RABL6, RAC1, RAC2, RACK1, RAD21, RAD51, RAF1, RAG2, RALA, RALBP1, RALY, RANBP3L, RAP1GDS1, RARA, RARB, RASAL2, RASSF1, RASSF6, RASSF8, RB1, RB1CC1, RBL1, RBL2, RBM10, RBM20, RBMS3, RBP4, RBPJ, RBX1, RC3H2, RCAN1, RCE1, RCOR1, REL, RELA, REN, REST, RET, RETN, RETNLB, RFX3, RGMB, RGS10, RGS19, RGS2, RGS6, RHBDD1, RHO, RHOA, RICTOR, RIPK1, RLIM, RLN2, RND3, RNF111, RNF187, RNF5, ROCK1, ROR1, ROR2, RORA, RORC, RPL11, RPL13A, RPL23A, RPL5, RPS14, RPS15, RPS19, RPS25, RPS6, RPS6KA5, RPSA, RPTOR, RRAS2, RRP1B, RSL1D1, RSPO3, RTN2, RTN4, RUNX1, RUNX2, RUNX3, RXFP2, RXRA, RXRB, S100A4, S100A6, S100A8, S100A9, S100B, S1PR2, S1PR3, S1PR4, SALL4, SATB1, SATB2, SAV1, SBDS, SCARB1, SCD, SCGB1A1, SCGB3A2, SCT, SCUBE3, SDC1, SDC3, SDCBP, SEMA3A, SEMA3C, SEMA3F, SEMA7A, SENP7, SERPINA3, SERPINA6, SERPINB7, SERPINE1, SERPINF1, SERPINH1, SETBP1, SETD2, SF3B4, SFMBT1, SFN, SFPQ, SFRP1, SFRP4, SFTPA1, SFTPB, SFTPC, SFTPD, SGK1, SH3GL1, SH3KBP1, SHC1, SHH, SHOX2, SIGLEC8, SIM1, SIN3A, SIN3B, SIRT1, SIRT3, SIRT6, SIX2, SKIC2, SKIL, SKP2, SLC12A2, SLC12A3, SLC12A6, SLC13A1, SLC15A4, SLC1A5, SLC22A5, SLC25A13, SLC27A1, SLC29A1, SLC2A1, SLC2A3, SLC30A7, SLC47A1, SLC4A5, SLC5A8, SLC6A12, SMAD1, SMAD2, SMAD3, SMAD4, SMAD5, SMAD7, SMARCA1, SMARCA2, SMARCA4, SMARCA5, SMARCB1, SMARCD1, SMARCE1, SMC1A, SMO, SMOC2, SMPD3, SMPX, SMURF2, SNAI1, SNAI2, SNCA, SND1, SNX17, SOCS1, SOD1, SOD2, SORL1, SOST, SOX1, SOX10, SOX11, SOX17, SOX18, SOX2, SOX3, SOX30, SOX4, SOX7, SOX9, SP1, SP3, SPARC, SPDEF, SPHK1, SPI1, SPIB, SPINT1, SPINT2, SPP1, SPRY1, SPRY2, SPZ1, SRA1, SRC, SREBF1, SREBF2, SRF, SRGN, SRSF1, SRSF2, SRSF3, SS18, SSTR2, ST6GAL1, ST8SIA1, STAR, STAT1, STAT3, STAT4, STAT5A, STAT5B, STAT6, STEAP3, STIM1, STING1, STK11, STK16, STK24, STK3, STK39, STK4, STK40, STRAP, STRN, STUB1, STX12, STX18, STX2, SUB1, SUFU, SULF2, SUMO3, SUV39H1, SUZ12, SVIL, SYK, SYNJ1, SYVN1, TAC1, TAF1, TAF4, TAFAZZIN, TAL1, TBL1XR1, TBP, TBX2, TBX3, TBX5, TBXA2R, TCF12, TCF20, TCF3, TCF4, TCF7, TCF7L1, TCF7L2, TCL1A, TCOF1, TDG, TEAD2, TEAD3, TEAD4, TEK, TENM1, TERF2IP, TERT, TET2, TET3, TFAM, TFAP2A, TFAP2B, TFAP2C, TFAP4, TFDP1, TFE3, TFEB, TFF3, TFPI2, TFRC, TGFA, TGFB1, TGFB1I1, TGFB2, TGFB3, TGFBI, TGFBR1, TGFBR2, TGFBR3, TGIF2, TGM2, THBD, THBS1, THBS2, THBS4, THOC1, THPO, THRA, THRB, THY1, TIA1, TICAM1, TIMP1, TIMP2, TIMP3, TJP1, TLCD3A, TLN1, TLR2, TLR3, TLR4, TLR9, TMEM165, TMEM208, TMEM231, TMPO, TMSB4X, TNC, TNF, TNFAIP6, TNFAIP8, TNFRSF11B, TNFRSF1A, TNFRSF1B, TNFRSF8, TNFRSF9, TNFSF10, TNFSF11, TNFSF12, TNFSF13, TNFSF13B, TNFSF14, TNK1, TNKS, TOB1, TOP2A, TOP2B, TOPBP1, TOR1AIP1, TOX, TP53, TP53BP2, TP53INP1, TP63, TP73, TPH1, TPM3, TRADD, TRAF2, TRAF3, TRAF3IP2, TRAP1, TREM1, TREM2, TRG, TRH, TRIM24, TRIM28, TRIM37, TRMT13, TRPC4AP, TRPM2, TRPS1, TRPV4, TRRAP, TSC1, TSC2, TSC22D1, TSC22D3, TSHZ3, TSLP, TSPAN33, TTC5, TTYH1, TUBB1, TUBB4A, TUSC3, TUT1, TWIST1, TXNIP, TXNRD1, UBA2, UBD, UCHL1, UCP1, UGDH, UGT2B15, UGT2B17, UHRF2, UPF2, USF1, USP1, USP11, USP14, USP22, USP37, USP38, USP7, UTRN, UXT, VASP, VAV3, VCAN, VCP, VDR, VEGFA, VEGFC, VGLL3, VHL, VIM, VIP, VTN, WBP2, WDR11, WDR4, WDR48, WDR5, WDR73, WLS, WNT1, WNT2, WNT3, WNT3A, WNT4, WNT5A, WNT7A, WNT7B, WT1, WTAP, WWC1, WWTR1, XDH, XIAP, XRCC5, YAP1, YBX1, YTHDC1, YTHDF1, YTHDF2, YWHAB, YWHAG, YWHAZ, YY1, ZBED1, ZBED6, ZBTB16, ZBTB17, ZBTB18, ZBTB20, ZBTB33, ZBTB48, ZC3H12A, ZC3H13, ZDHHC2, ZEB1, ZEB2, ZFHX3, ZFP36, ZFP91, ZFPM1, ZFYVE9, ZIC2, ZIC3, ZIC5, ZMAT3, ZMIZ1, ZMPSTE24, ZMYND10, ZMYND8, ZNF100, ZNF217, ZNF24, ZNF254, ZNF423, ZNF429, ZNF43, ZNF431, ZNF451, ZNF503, ZNF507, ZNF528, ZNF652, ZNF665, ZNF708, ZNF768, ZNF85, ZNF91
Column: mmc6.xlsx-5-Upstream_Regulator

Genes (9): AGT, CTNNB1, ERBB2, KRAS, MYC, TGFB1, TNF, TP53, YAP1
Column: mmc6.xlsx-5-TOP_UPSTREAM_REGULATORS

Genes (503): ABLIM1, ABLIM2, ABLIM3, ABRA, ACKR2, ACTG1, ADAM10, ADAM12, ADAM17, ADAMTS12, ADRB2, AGT, AHI1, AHR, AKAP13, AKNA, ALG10, ALG5, ALG6, ALG8, ALX4, ANXA1, AP2M1, APOH, APP, ARHGAP31, ARID5B, ARNT, ATF1, B2M, BCL2L1, BCL6, BCOR, BEX2, BGLAP, BHLHE40, BIRC5, BMP10, BMP4, BNIP3L, BRAF, BSCL2, BTK, BTNL2, BUD23, C1QTNF6, C2, C3, C3AR1, C5, C5AR1, CALCA, CAMP, CAV1, CBFB, CCDC47, CCL11, CCL2, CCR2, CCRL2, CD2, CD40, CD40LG, CD44, CD48, CD5, CD86, CDKN2A, CDR2, CEACAM1, CEBPA, CEBPE, CFB, CHL1, CHMP4C, CHUK, CIITA, CITED2, CLDN4, CLEC2D, CLEC7A, CNOT7, CNR2, COL5A1, COP1, CREB1, CRP, CSF1, CSF2, CSF3, CTCF, CTLA4, CTNNB1, CTSG, CUL3, CUX2, CX3CL1, CXCL8, CXCR2, CYB5R4, CYP1A2, CYP1B1, DAPK1, DDOST, DGCR8, DICER1, DMD, DNAH8, DNMT3A, DNMT3B, DSCAM, DSCAML1, DUSP1, DYSF, EBF1, EBI3, EIF2A, EIF2B5, EIF4EBP2, ELAVL1, ELF4, ELK1, ELL2, ELOVL3, EMC2, EMC6, ENTPD2, EOMES, ESR1, ESR2, ETS1, ETS2, ETV5, EZH2, FAS, FCGR2A, FERMT3, FGF1, FGFR2, FHL2, FKBP10, FLII, FLT3LG, FN1, FOXA1, FOXA2, FOXA3, FOXF2, FOXO1, FOXO3, FOXO4, FOXO6, FOXP3, FRS2, GATA1, GATA2, GATA3, GATA4, GCNT1, GDF15, GFI1, GFRA1, GIPC1, GLI2, GNA12, GNA13, GNAI2, GPR68, GPR87, GRN, GZMB, HAND2, HAVCR1, HDAC1, HDAC2, HEY1, HEY2, HFE, HIF1A, HLA-DQB1, HLF, HLX, HMGA1, HNRNPK, HNRNPL, HNRNPLL, HOXA10, HOXA7, HOXA9, HOXB8, HOXC8, HRAS, HRG, HTT, ID1, ID2, ID3, IDO2, IFNB1, IFNE, IFNG, IFNK, IFNL1, IFNW1, IGF1, IGF2BP1, IGL, IK, IKBKB, IKBKG, IKZF1, IKZF2, IL10, IL10RA, IL11RA, IL13, IL13RA2, IL15, IL15RA, IL17A, IL17RA, IL18, IL1A, IL1B, IL2, IL21, IL27, IL3, IL33, IL36B, IL4, IL4R, IL5, IL6, IL7, IL7R, IL9R, ILF3, INHA, INSIG1, IRF1, IRF4, IRF7, IRF8, IRS1, JAG1, JAK1, JAK2, KCNIP3, KDM1A, KDM6B, KISS1R, KLF11, KLF2, KLF3, KLF5, KRAS, LAMP2, LCK, LDB1, LDLR, LDLRAP1, LILRB1, LIPE, LMO2, LPXN, LTA, LTBR, LY75, LYN, MAGEA11, MAPK1, MAPK3, MAPT, MBD3, MBP, MCF2, MECP2, MED1, MEF2C, MEIS1, MGAT4C, MGAT5, MGP, MKNK1, MOG, MOGS, MRTFA, MS4A1, MSC, MTA3, MXD1, MYC, MYF6, MYH11, MYOCD, NAGLU, NCAM1, NEIL2, NEUROG1, NFAT5, NFATC1, NFKB1, NFKB2, NFKBIA, NKAP, NKX2-1, NKX3-1, NLRC5, NME3, NOD2, NODAL, NOS2, NOTCH2, NOTCH3, NOTCH4, NPC1, NR1H3, NR1I2, NR3C1, NRAS, NREP, NRF1, NRP1, NT5E, NTN1, NUMB, NXF1, OGA, OLFM2, OSCAR, OSM, OSMR, PARP2, PARP9, PAX5, PAX9, PDCD1, PDPK1, PDX1, PIK3C3, PLA2G2D, PLCG2, PML, POR, POU2AF1, POU2F2, PPARG, PPARGC1A, PPIF, PPP2CA, PPP3CA, PPP3R1, PRAME, PRDM1, PRKCB, PRKCD, PRKCE, PSEN2, PSMB11, PTEN, PTGER4, PTGIR, PTGS2, PTPN3, PTPRCAP, PURA, QKI, RC3H1, RELA, RELB, RETNLB, RFX5, RHO, RNASE1, RNF31, RPA1, RPS19, RUNX1, RUNX2, RUNX3, RXRA, RXRB, S1PR3, SAFB, SATB1, SCGB1A1, SELPLG, SEMA4D, SEPTIN9, SIRT1, SLAMF9, SLC13A1, SLC39A4, SLC9A3, SLC9A6, SMAD3, SMARCA2, SMARCA4, SMARCA5, SMARCB1, SMARCC1, SMC3, SNAI1, SNCA, SND1, SNX17, SOCS1, SOS1, SOS2, SOX11, SOX17, SOX4, SP1, SPI1, SPIB, SPRY4, SRD5A1, SRFBP1, SRGN, SSB, SSBP2, STAM, STAP2, STAT1, STAT2, STAT3, STAT5B, STAT6, STK40, SUFU, TADA2B, TBX21, TBX5, TCF12, TCF3, TCF4, TCFL5, TCIRG1, TERT, TFF3, TGFB1, TGFB2, TGFBR1, TGFBR2, THRB, TIMP1, TIMP3, TLN1, TLR7, TLR8, TLR9, TMEM123, TMEM208, TNF, TNFRSF1A, TNFRSF8, TNFRSF9, TNFSF11, TNFSF13B, TNFSF15, TNFSF9, TNNI3, TOX, TP53, TP73, TPH1, TRAF3, TRAF3IP2, TRAIP, TRB, TREM2, TRIM24, TSLP, TUBB1, TWIST1, TXN, TYROBP, UBAP1, UBP1, UNC5B, USF1, USF2, VAMP3, VEGFA, WBP11, WDR83OS, WNT3A, YWHAQ, YY1, ZAP70, ZBTB10, ZBTB16, ZBTB32, ZC3H12A, ZDHHC7, ZEB2, ZFY, ZIC3, ZMPSTE24, ZNF281, ZNF423, ZNF710
Column: mmc6.xlsx-7-Upstream_Regulator

Genes (9): ID2, IFNG, IL10, IL1B, IL2, IL4, TCF3, TGFB1, TNF
Column: mmc6.xlsx-7-TOP_UPSTREAM_REGULATORS

Genes (1339): AAMDC, ABL1, ACADS, ACER3, ACKR2, ACKR3, ACOX1, ACP1, ACTL6A, ACTN4, ACTR2, ACVR1, ACVR1C, ACVR2B, ACVRL1, ADAM10, ADAM17, ADAP1, ADCY6, ADCYAP1, ADGRE2, ADORA2A, ADRA1B, ADRB1, ADRM1, AGPS, AGR2, AGT, AHCY, AHNAK, AHR, AIP, AIRE, AKIP1, AKR1B1, AKR1C3, AKT1, AKT3, ALB, ALKBH3, ALKBH5, ALOX5, AMD1, AMER1, ANGPT1, ANGPT2, ANKRD1, ANLN, ANTXR1, AP2A2, APBB1, APC, APEX1, APOA1, APOC1, APOE, APP, AQP1, AQP11, AQP7, AR, ARAP1, AREG, ARHGAP1, ARHGAP29, ARID1A, ARMC10, ARNT, ARNT2, ARRB1, ARRB2, ARSB, ASNS, ASPH, ASS1, ASXL1, ATAD2, ATF2, ATF3, ATF4, ATF6, ATF6B, ATG3, ATIC, ATM, ATN1, ATP2A1, ATP2A2, ATP2B2, AURKA, AURKB, AVP, AZGP1, BACH2, BAG1, BAG3, BAP1, BARX2, BATF, BCAS3, BCKDHA, BCL11B, BCL2, BCL2L12, BCL3, BCL6, BCOR, BDNF, BEST4, BHLHE40, BHLHE41, BICC1, BLM, BLNK, BMAL1, BMP10, BMP15, BMP2, BMP4, BMP6, BMP7, BMPR1A, BMPR1B, BNIP3L, BPTF, BRAF, BRAP, BRCA1, BRD2, BSCL2, BTK, BUB3, C1orf35, C5, CABLES1, CALCA, CALR, CAMK4, CAMSAP1, CARM1, CASP3, CASQ1, CASQ2, CASR, CAVIN1, CBFB, CBLB, CBX2, CBX3, CBX8, CCAR1, CCBE1, CCDC88C, CCK, CCL2, CCN1, CCN4, CCND1, CCNI, CCT5, CD200R1, CD22, CD28, CD36, CD38, CD3E, CD4, CD40, CD40LG, CD44, CD86, CDC37, CDC45, CDCA3, CDK19, CDK2AP1, CDK8, CDK9, CDKN1A, CDKN1B, CDKN2A, CDT1, CDX2, CEBPA, CEBPB, CELA1, CELF1, CENPX, CERK, CERS2, CFLAR, CGA, CGAS, CGGBP1, CHADL, CHD1, CHD4, CHEK1, CHEK2, CHMP6, CHRNA3, CHUK, CIAPIN1, CIP2A, CISH, CLOCK, CLPTM1L, CLU, CMYA5, CNOT1, CNOT3, CNOT9, COL10A1, COL18A1, COL4A1, COP1, COPS5, COPS6, CPA1, CPEB3, CRBN, CREB1, CREB3, CREBBP, CREBZF, CREM, CRTAP, CRTC2, CRTC3, CRY1, CRY2, CRYAB, CSF1, CSF2, CSF2RB, CSF3, CSF3R, CSNK1A1, CSNK1D, CSNK2A1, CST5, CTDSPL2, CTH, CTLA4, CTNNB1, CTSG, CTTN, CUL3, CUL9, CUX2, CX3CL1, CXCL12, CXCL8, CXCR4, CXXC1, CXXC4, CYB5R4, CYCS, CYP19A1, CYP2J2, DAB2IP, DACH1, DCAF1, DCLK1, DCN, DDB1, DDB2, DDIT3, DDIT4, DDR1, DDX17, DDX24, DDX25, DDX28, DEGS1, DEK, DGAT1, DHRS7, DHX36, DHX8, DIO2, DKK1, DLL1, DLX1, DLX2, DMD, DNASE1L3, DNASE2, DNMT3A, DNMT3B, DOK2, DPY30, DRC2, DSCAM, DSCAML1, DST, DSTYK, DUOX2, DUSP1, DUSP11, DYSF, E2F1, E2F5, EBF1, EBF4, ECD, ECSIT, EDA, EDEM1, EDN1, EED, EEF2K, EFNB1, EGF, EGFR, EGR1, EGR2, EGR3, EID2, EIF2AK1, EIF2AK2, EIF2AK3, EIF2AK4, EIF2B5, EIF4E, EIF4E2, EIF4G2, ELAC2, ELANE, ELAVL1, ELF4, ELK1, ELL, ELL2, ELOA, EMD, EP300, EPAS1, EPCAM, EPHA2, EPHA8, EPHB4, EPHX2, EPO, EPSTI1, ERBB2, ERC1, ERFE, ERN1, ERRFI1, ERVW-1, ESR1, ESR2, ESRRA, ESRRG, ETS1, ETV3, ETV5, ETV6, EXOC3L1, EXT1, EZH2, EZR, F2, FAM168A, FAM3B, FANCD2, FAR1, FAS, FBLIM1, FBXL12, FBXL16, FBXO31, FBXO45, FBXW2, FBXW7, FCHSD2, FGF1, FGF19, FGF2, FGF21, FGF4, FGF7, FGF8, FGFR1, FGFR3, FGFR4, FHOD1, FICD, FKBP1B, FKBP5, FKBPL, FLT3, FMO3, FN1, FNDC3B, FNDC5, FOS, FOXA1, FOXC1, FOXL2, FOXM1, FOXO1, FOXO3, FOXO4, FOXO6, FOXP1, FOXP3, FREM1, FREM2, FTO, FUBP3, FUS, FUT9, FXYD1, G0S2, GAB3, GADD45A, GADD45B, GAK, GALR2, GAST, GATA1, GATA2, GATA3, GATA4, GATA6, GCG, GDF15, GDF2, GFI1, GFI1B, GIMAP1-GIMAP5, GLI1, GLI2, GLI3, GLIPR1, GMNC, GMNN, GNA14, GNA15, GNAQ, GNAS, GNB1, GNB2, GNL1, GNL2, GPAT4, GPC3, GPER1, GPR151, GPR15LG, GPR174, GPR183, GPS2, GREM1, GRP, GSK3A, GSK3B, GSTA1, GSTO1, GTF2I, H1-2, H1-3, H1-6, H4C2, HAND2, HASPIN, HAT1, HAVCR1, HBP1, HDAC1, HDAC2, HDAC3, HDAC4, HDAC5, HDAC8, HES6, HFE, HGF, HGS, HIF1A, HIF3A, HIVEP2, HJURP, HLX, HMG20A, HMGA1, HNF1A, HNF4A, HNRNPA1, HNRNPD, HNRNPH3, HNRNPK, HNRNPU, HOXA10, HOXA11, HOXA5, HOXB13, HOXB4, HPGD, HRAS, HSD11B1, HSD11B2, HSF1, HSF2, HSP90AA1, HSP90AB1, HSPA5, HSPB7, HTATIP2, HTT, HUNK, HUWE1, HYAL1, IBTK, ID1, ID2, ID3, IER3IP1, IFI16, IFIH1, IFITM3, IFNA2, IFNAR1, IFNB1, IFNG, IFNL1, IFNL4, IFNLR1, IGF1, IGF1R, IGF2, IGF2BP1, IGFBP5, IGFBP7, IGK, IKBKB, IKBKE, IKBKG, IKZF1, IKZF3, IL10, IL15, IL17A, IL1A, IL1B, IL2, IL21, IL22, IL24, IL27, IL3, IL33, IL4, IL5, IL6, IL7, IL7R, IL9R, ILF3, ILK, ILKAP, ING1, ING3, ING4, ING5, INHA, INHBA, INS, INSIG1, INSR, IPMK, IPO5, IPO9, IRAK4, IRF1, IRF2BP2, IRF3, IRF4, IRF5, IRF7, IRF8, IRF9, IRGM, IRS1, IRX5, ITGB1BP1, ITGB2, ITK, JADE1, JAG1, JAK2, JAM3, JMJD1C, JUN, KAT2A, KAT2B, KAT5, KAT6A, KCNE3, KCNJ2, KCTD10, KDELR1, KDM1A, KDM3A, KDM4C, KDM5A, KHDRBS2, KIF23, KIF3A, KIT, KITLG, KL, KLF1, KLF10, KLF17, KLF2, KLF4, KLF5, KLF6, KLF7, KLHL21, KLKB1, KMT2A, KMT2D, KPNB1, KRAS, KRIT1, LATS1, LATS2, LDB1, LDLR, LDLRAP1, LEF1, LEP, LEPR, LGR6, LIF, LILRB1, LIN28A, LIN28B, LIPE, LMNA, LMO2, LMTK3, LRAT, LRP5, LRRFIP1, LTBP1, LTBP4, LYN, LZTS2, MACROD1, MACROH2A1, MAEL, MAFA, MAGEA4, MAP1S, MAP2K1, MAP2K2, MAP2K3, MAP2K4, MAP2K5, MAP2K6, MAP2K7, MAP3K1, MAP3K14, MAP3K7, MAPK1, MAPK3, MAPK7, MAPKAPK2, MAPKAPK3, MAPT, MARCHF4, MARCHF9, MAVS, MAX, MAZ, MBD3, MCAM, MCM8, MDM2, MED1, MED12, MED13, MED15, MED26, MEF2A, MEF2C, MEIS1, MEIS2, MELK, MEN1, MET, METTL5, MGAT5, MICU1, MKNK1, MLX, MMP1, MMP2, MMP9, MNT, MRE11, MRTFA, MRTFB, MS4A1, MSC, MSI2, MSTN, MTA1, MTA2, MTM1, MTOR, MTTP, MUC1, MUC4, MXI1, MYB, MYC, MYCN, MYD88, MYF6, MYL2, MYO6, MYOC, MYOCD, MYOD1, MYOG, MYOZ2, MYRF, N4BP2L2, NAA10, NAB2, NAE1, NANOG, NBR1, NCAM1, NCAPD3, NCEH1, NCOA1, NCOA2, NCOA5, NCOR1, NCOR2, NCR2, NDN, NDRG1, NECTIN3, NEDD4, NEDD9, NEK2, NEK4, NELFB, NEU2, NEUROG3, NF2, NFAT5, NFATC1, NFATC2, NFE2L2, NFE2L3, NFIB, NFIL3, NFKB1, NFKBIA, NFYA, NGEF, NGF, NIBAN2, NKX2-1, NKX2-3, NKX2-5, NOD2, NONO, NOP2, NOS2, NOSIP, NOTCH1, NOX1, NOX4, NQO1, NR1I3, NR3C1, NR3C2, NR4A1, NR5A2, NRG1, NRIP1, NRP1, NSA2, NSMCE3, NTN1, NTRK2, NTSR2, NUCLEOLIN, NUDT2, NUMB, NUMBL, NUP155, NUP62, NUPR1, OLA1, OMG, ONECUT2, OR51E1, ORAI1, ORMDL3, OSM, OSTF1, OXT, PACS2, PACSIN2, PADI4, PAF1, PAGR1, PAK1, PAK2, PARP9, PAX4, PAX5, PBX1, PBX3, PCBP2, PCBP4, PCGF2, PCLAF, PDCD10, PDCD4, PDE3A, PDE5A, PDGFB, PDGFRA, PDHA1, PDIA6, PDPK1, PDX1, PDZD2, PEBP4, PER1, PER2, PEX2, PF4, PFKFB2, PGAM1, PGAM2, PGF, PGR, PHB1, PHF19, PIAS1, PIK3CA, PIK3CD, PIM1, PIM3, PIN1, PIWIL2, PKD1, PKM, PLA2G10, PLA2G6, PLAGL1, PLAU, PLAUR, PLCG2, PLCL1, PLCL2, PLK1, PLK3, PLSCR1, PMEPA1, PML, PNN, PNPLA8, PNPT1, POLDIP2, POLDIP3, POLG2, POLR2A, POLR2M, POR, POSTN, POU2AF1, POU2F2, POU4F1, POU5F1, PPARA, PPARG, PPARGC1A, PPARGC1B, PPIP5K1, PPM1D, PPP1R1A, PPP1R1B, PPP2CA, PPP2R3A, PPP3CB, PPP3R1, PPP5C, PPRC1, PRAME, PRCP, PRDM1, PRDM16, PRDM2, PRDM5, PREX1, PRKAA1, PRKAA2, PRKACA, PRKACB, PRKAG3, PRKCA, PRKCB, PRKCE, PRKCQ, PRKDC, PRKN, PRL, PRMT1, PRMT5, PRMT7, PRNP, PRPF19, PRSS1, PSEN1, PSEN2, PSMB10, PSMB11, PSMC1, PSMG1, PTCH1, PTEN, PTGER4, PTGS2, PTH, PTHLH, PTP4A3, PTPA, PTPMT1, PTPN11, PTPN13, PTPN3, PTPRG, PTTG1, PURA, PURB, PXDN, QKI, RAB27B, RAC1, RAC2, RACK1, RAF1, RAG2, RALA, RAMAC, RARA, RARB, RARG, RASSF1, RASSF5, RASSF7, RB1, RB1CC1, RBBP7, RBCK1, RBM20, RBM25, RBM47, RBM8A, RBMS1, RC3H1, RECK, REG1A, REG3G, REG4, REL, RELA, RELB, RET, RETNLB, RFFL, RFX3, RFX7, RGS2, RGS3, RGS9BP, RHOA, RHOB, RHOBTB2, RHOC, RIF1, RIGI, RIN3, RIPK2, RNASEH2A, RNASEH2B, RND2, RNF126, RNF144B, RNF187, RNF20, RNF34, RNF40, RNF5, RNPS1, RORC, RPA2, RPL11, RPL15, RPL21, RPL22, RPL23A, RPL37, RPRD1B, RPS14, RPS20, RPS25, RPS7, RRAD, RRAS, RRM2, RUNX1, RUNX2, RXRA, RXRB, RYR3, S100A8, S100A9, S100B, SALL2, SAP18, SAP30, SATB1, SBDS, SCAP, SCARB1, SCD, SCML2, SDC4, SDF4, SEL1L, SELPLG, SEMA3D, SENP3, SERPINA3, SERPINE1, SERPINF1, SETBP1, SETD2, SFRP1, SFRP2, SFRP4, SFTPA1, SFTPA2, SGF29, SGPL1, SGPP2, SH2B1, SH3KBP1, SHC1, SHH, SIM1, SIN3B, SIRT1, SIVA1, SIX1, SKI, SKIC2, SLC13A1, SLC15A4, SLC27A6, SLC5A5, SLC5A8, SMAD1, SMAD2, SMAD3, SMAD4, SMAD7, SMAP2, SMARCA1, SMARCA4, SMARCA5, SMC1A, SMO, SMURF2, SNAI1, SNAI2, SNCA, SNRK, SNRPA1, SOAT1, SOCS3, SOCS6, SOD1, SOD2, SOX2, SOX6, SOX9, SP1, SP100, SP2, SP3, SP4, SPACA6, SPAG9, SPDEF, SPI1, SPIB, SPRY2, SRC, SRCAP, SREBF1, SREBF2, SRF, SRGAP1, SRI, SRSF10, SSRP1, SSTR2, ST8SIA1, STAG1, STAG2, STAM, STAM2, STAMBP, STAP2, STAT1, STAT2, STAT3, STAT4, STAT5A, STAT5B, STAT6, STAU1, STEAP3, STIM1, STING1, STK11, STRAP, STXBP3, STYX, SUPT20H, SURF4, SYCP3, SYF2, SYK, TAB1, TAF4, TAF6, TAFAZZIN, TAL1, TANK, TARBP2, TASP1, TBC1D16, TBK1, TBP, TBX1, TBX2, TBX5, TBX6, TCEAL7, TCF12, TCF3, TCF4, TCF7, TCF7L2, TEAD1, TEAD2, TEAD3, TEAD4, TEK, TELO2, TERF1, TERF2IP, TERT, TET1, TET2, TET3, TFAP2A, TFAP2C, TFAP4, TFCP2L1, TFRC, TG, TGFA, TGFB1, TGFB1I1, TGFB2, TGFB3, TGFBR1, TGM2, THBS4, THPO, THRA, THRB, TICAM1, TIFA, TIMELESS, TIMP1, TJP2, TLE4, TLR2, TLR3, TLR4, TLR7, TLR9, TMOD1, TMPRSS6, TNC, TNF, TNFRSF10A, TNFRSF11A, TNFRSF13B, TNFRSF17, TNFRSF18, TNFRSF8, TNFSF10, TNFSF11, TNFSF12, TNFSF13, TNFSF13B, TNK1, TNNI1, TNS4, TOB1, TOPBP1, TOR1A, TOR2A, TOX, TP53, TP63, TP73, TPH1, TPPP2, TRAF3IP2, TRAF4, TRAPPC1, TRAPPC9, TREM1, TRERF1, TREX1, TRIB3, TRIM25, TRIM28, TRIM31, TRIM37, TRIM54, TRIM63, TRIM71, TRPM8, TRRAP, TSC2, TSPYL2, TTC5, TTC7A, TTN, TUG1, TWIST1, TYMS, U2AF2, UACA, UBA1, UBAP1, UBE2E1, UBE2I, UCHL1, UCP1, UGCG, UIMC1, USF2, USP19, USP22, USP28, USP4, USP42, USP49, USP7, USP8, VCAN, VCP, VDR, VEGFB, VIP, VPS25, VTN, WASHC1, WDR13, WDR82, WNT1, WNT10B, WNT3, WNT3A, WNT5A, WNT7B, WT1, WTIP, WWOX, WWTR1, XBP1, XPO7, YAP1, YARS1, YBX1, YEATS4, YTHDC2, YY1, YY2, ZBP1, ZBTB10, ZBTB14, ZBTB16, ZBTB18, ZBTB33, ZBTB49, ZBTB5, ZBTB7B, ZBTB7C, ZBTB8A, ZC3H12A, ZC3H8, ZFP36, ZFYVE16, ZGPAT, ZMPSTE24, ZMYND8, ZNF148, ZNF217, ZNF276, ZNF300, ZNF346, ZNF366, ZNF382, ZNF395, ZNF451
Column: mmc7.xlsx-7-Upstream_Regulator

Paper: PMC11846589
